Paper: PMC10721320
Gene lists read by software from the paper's tables and supplementary files (Rummagene). Names were converted to human gene symbols, whatever the organism studied; row order is not kept.

Column: jciinsight-8-165703-s126.xlsx-Figure_3B-Figure_3B
Caption: Supporting data values
Genes (8): MMP9, CCL5, PTX3, CD74, BMPER, VCAM1, CCL2, CCL7

Column: jciinsight-8-165703-s126.xlsx-Figure_4G-Figure_4G; jciinsight-8-165703-s126.xlsx-Figure_4G-Unnamed_8; jciinsight-8-165703-s126.xlsx-Figure_4H-Figure_4H; jciinsight-8-165703-s126.xlsx-Figure_4H-Unnamed_8; jciinsight-8-165703-s126.xlsx-Figure_5C-Figure_5C; and 1 more
Caption: Supporting data values
Genes (5): POU5F1, NANOG, MYCN, LIN28B, SOX2
